Paper: PMC8908064
Source: Rummagene, which extracts columns of genes from supplementary tables. Genes are given as human symbols even where the study used another organism, and not in the table's order.

Column: mmc2.xlsx-Sheet1-Unnamed_7
Caption: group and human bladder cancer UM-UC-3 cells as an experimental group (Figure S1A and **Table S2**)  Table S2. Information of the microarray experiment (Top 100)
Genes (64): ADAM19, ADAMTS6, ANXA8, ARHGAP23, ARHGAP26, BMPR2, CARD6, CD44, CHST15, CIZ1, COCH, CYP24A1, DCBLD2, DDX3Y, DGKE, DHTKD1, DOCK1, ECHDC3, EPSTI1, ESRP1, ETFA, EVC2, FLI1, FLNB, FN1, GLS, GRHL2, GRTP1, ITGB6, ITGB8, JUP, KRT19, KRT5, KRT7, KRT8, LAMA3, LYN, MCTP2, MID1, MOCOS, MYBL2, MYH14, NALCN, NEDD9, NID2, NRIP1, NTNG1, PCNX2, PHLDB2, PLXNA2, POMT1, PPP1CB, PRKAR1B, PTPRK, RAPGEF5, RNF213, SLC44A2, SPIN1, SUN1, TBX18, TC2N, THBS1, TLE4, ZFY
